Paper: PMC12905647
Gene lists read by software from the paper's tables and supplementary files (Rummagene). Names were converted to human gene symbols, whatever the organism studied; row order is not kept.

Column: ijbsv22p2047s1.pdf-12-Antibody
Genes (11): NOS2, MRC1, TNC, NFE2L1, ACTB, CD68, SCX, FBP2, FMOD, CD86, GAPDH
